Paper: PMC3847915
Source: Rummagene, which extracts columns of genes from supplementary tables. Genes are given as human symbols even where the study used another organism, and not in the table's order.

Column: ec-02-225.nxml--Gene_symbol
Caption: Q-PCR validation of a six up-and downregulated genes was undertaken (**Table 6**)  Additional validation of gene expression data. Expression of genes identified as being up- or downregulated in the microarray were assessed with Q-PCR. Relative fold expression for each of the seven genes analysed is given for each of the four 3-M cell lines. Expression was normalised to GAPDH and mean control cell line expressionRelative expressionBEX1LEPZIC1HOXC6HOXA9GPC6
Genes (8): IGF2 LEP WFDC1 LGR5 GRIK2 BEX1 PTGDS COL4A1

Column: ec-02-225.nxml--Up-regulated_probesets
Genes (15): HOXA9 ZIC1 CLU IL13RA2 HOXC6 SPON1 TBX5 GPC6 SLC6A15 SCARA3 ABCA6 HOXA11 HOXA10 PCP4 COL14A1

Column: ec-02-225.nxml--Down-regulated_probesets
Genes (18): HOXA9 TNXB THBS4 GPC6 COL14A1 SLC6A15 ZIC1 HOXC6 HOXA11 ST8SIA1 PCP4 KCNB1 ACE ABCA6 CUL7 HOXA10 WIF1 IL13RA2

Column: ec-02-225.nxml--Unnamed_2
Genes (17): ZIC1 SLC6A15 HOXA9 GPC6 COL14A1 SNCA HOXA10 SPON1 ABCA6 IL13RA2 HOXC6 SNX10 OBSL1 CYP3A5 PCP4 SCARA3 CLU

Column: ec-02-225.nxml--Unnamed_3
Genes (14): THBD PAX6 GPC6 CLU SNCA IL13RA2 HOXA10 HOXC6 EMCN ZIC1 PCP4 CCDC8 CCN4 HOXA9

Column: ec-02-225.nxml--Unnamed_4
Genes (16): IGF2 COL4A1 TFAP2A WFDC1 GRIK2 PPP1R14A SYNPO2 APOE WNT5A SIM2 LEP RARRES2 LGR5 PTGDS BEX1 EDIL3

Column: ec-02-225.nxml--Unnamed_5
Genes (17): LEP CUL7 COL4A1 PSG7 SFRP2 IGF2 PMEPA1 NID2 ITIH5 BEX1 APOE RARRES2 LGR5 DIO2 TLR4 LXN TFAP2A

Column: ec-02-225.nxml--Unnamed_6
Genes (17): PTGDS TPD52L1 IGFBP7 IRAG1 BEX1 WFDC1 HAPLN1 RARRES2 COL4A1 IGFBP5 EDIL3 WNT5A IGF2 LEP STXBP6 OBSL1 SYNPO2

Column: ec-02-225.nxml--Unnamed_7
Genes (18): LEP TRPC6 PSG2 USP9Y MAOA TAFA5 DDX3Y CADM1 LGR5 GRIK2 RPS4Y1 PTGDS BEX1 TFAP2A IGF2 PSG3 CCDC8 ITIH5

Column: ec-02-225.nxml--Gene
Genes (6): HOXA9 GPC6 HOXC6 LEP BEX1 ZIC1
